Paper: PMC5432236
Source: Rummagene, which extracts columns of genes from supplementary tables. Genes are given as human symbols even where the study used another organism, and not in the table's order.

Column: oncotarget-08-26041-s004.xlsx-Down_in_Placebo_vs_Inc_S-F-Unnamed_3
Caption: and ammonia detoxification. An examination of the proteins that accounted for these downregulated pathways (**Supplementary Table 3**)
Genes (7): ADH1C VIM ECI1 CYP2E1 SLC27A5 CYP2C18 FLNA
